Source: Rummagene, which extracts columns of genes from supplementary tables. Genes are given as human symbols even where the study used another organism, and not in the table's order.

Genes (39): EXPH5 SLC4A2 SNAI1 CLASRP MAP4K1 GRK7 BUD13 ATP13A1 BCL9L UNKL BRSK2 NEMF SMCHD1 PRP4K EGFR NIPBL PTPN23 RTKN RPS6KA1 EXO1 POU2F1 RPRD2 RELA ARHGEF11 DICER1 PPFIBP1 ARID4A CAMSAP1 NASP MAP3K9 BRSK1 HIVEP3 PAK4 PPP1R17 ANP32A NCOR2 TACC2 CENPC PRCC
Column: Table1.xlsx-Supplementary_Table_S1I-Unnamed_2; Table1.xlsx-Supplementary_Table_S1I-Unnamed_3

Paper: PMC12833521
